Paper: PMC12900642
Source: Rummagene, which extracts columns of genes from supplementary tables. Genes are given as human symbols even where the study used another organism, and not in the table's order.

Column: 41588_2025_Article_2484.nxml-Table_1-Nearby_gene; 41588_2025_2484_MOESM5_ESM.xlsx-ST_1_Effects_by_study_cohort-nearby_gene; 41588_2025_2484_MOESM5_ESM.xlsx-ST_3_Omicron_vs_earlier_vars-nearby_gene; 41588_2025_2484_MOESM5_ESM.xlsx-ST_5_Results_vaccination-nearby_gene; 41588_2025_2484_MOESM5_ESM.xlsx-ST_11_Results_in_schizophr_GWAS-nearby_gene; and 1 more
Genes (13): ABO, CROCC2, FUT2, FUT3, HLA-F, KCNN3, MUC1, MUC16, MUC5AC, MXI1, RPL24, SLC6A20, ST6GAL1

Column: 41588_2025_2484_MOESM5_ESM.xlsx-ST_2_Results_for_51_HGI_SNPs-Unnamed_27
Genes (5): FUT2, MUC1, MUC16, RPL24, SLC6A20

Column: 41588_2025_2484_MOESM5_ESM.xlsx-ST_4_Results_breakthrough_GWAS-nearby_gene
Genes (15): ABO, APOC1, CROCC2, FUT2, FUT3, HLA-F, KCNN3, MUC1, MUC16, MUC4, MUC5AC, MXI1, RPL24, SLC6A20, ST6GAL1

Column: 41588_2025_2484_MOESM5_ESM.xlsx-ST_6_Results_in_influenza_GWAS-nearby_gene
Genes (14): ABO, B3GALT5, CROCC2, FUT2, FUT3, HLA-F, KCNN3, MUC1, MUC16, MUC5AC, MXI1, RPL24, SLC6A20, ST6GAL1

Column: 41588_2025_2484_MOESM5_ESM.xlsx-ST_7_Open_Targets_Genetics-Gene
Genes (112): ABO, ADAM15, ADAMTSL2, ADAR, ADD3, ADIPOQ, AGXT, BCAT2, CA11, CAPS, CATSPERD, CCR9, CEP97, CLK2, CROCC2, DAP3, DBP, DCST1, DCST2, DPM3, DUS3L, DUSP5, EFNA1, EFNA3, EFNA4, ENTREP3, FDPS, FGF21, FLAD1, FUT1, FUT2, FUT3, FUT5, FUT6, GABBR1, GBA1, GBGT1, GPR35, HLA-A, HLA-F, HLA-G, IZUMO1, KCNN3, KIF1A, KRTAP5-1, KRTAP5-3, KRTCAP2, LONP1, LZTFL1, MAB21L4, MAMSTR, MBD3L1, MED22, MOG, MTX1, MUC1, MUC16, MUC2, MUC5AC, MUC5B, MUC6, MXI1, NDUFA11, NFKBIZ, NRTN, NTN5, NXPE3, OBP2B, PBXIP1, PCNP, PMVK, PNPLA2, PPP1R11, PRR22, PYGO2, RALGDS, RASIP1, RPL18, RPL24, RPL7A, RTP1, RUSC1, SACK1E, SACM1L, SCAMP3, SENP7, SHC1, SLC50A1, SLC6A20, SMNDC1, SNED1, SPACA4, SPHK2, ST6GAL1, STKLD1, SULT2B1, SURF1, SURF2, SURF4, SURF6, SYT11, TALDO1, THBS3, TRIM26, TRIM46, UBE2Q1, VMAC, XPNPEP1, YY1AP1, ZBTB11, ZFP57, ZNF558

Column: 41588_2025_2484_MOESM6_ESM.tsv--node1
Genes (6): ABO, FUT2, FUT3, MUC1, MUC16, MUC5AC

Column: 41588_2025_2484_MOESM6_ESM.tsv--node2
Genes (6): FUT2, FUT3, MUC1, MUC16, MUC5AC, ST6GAL1

Column: 41588_2025_2484_MOESM7_ESM.tsv--node1
Genes (17): ABO, B3GNT3, B3GNT4, B3GNT6, FUT2, FUT3, FUT9, GALNT4, MUC1, MUC12, MUC15, MUC16, MUC19, MUC21, MUC5AC, MUCL1, ST3GAL4

Column: 41588_2025_2484_MOESM7_ESM.tsv--node2
Genes (16): B3GNT4, FUT2, FUT3, FUT9, GALNT4, MUC1, MUC12, MUC15, MUC16, MUC19, MUC21, MUC5AC, MUCL1, MXI1, ST3GAL4, ST6GAL1
